Paper: PMC10870039 (part 4 of 7)
Gene lists read by software from the paper's tables and supplementary files (Rummagene). Names were converted to human gene symbols, whatever the organism studied; row order is not kept.

Column: ADVS-11-2307554-s010.xlsx-Table_6-Unnamed_4
Genes (1813): CENPK MLF1 SUN1 DYNC1H1 SYCP3 HUS1B MLST8 APEX2 PSMA6 PSMD13 PTCH1 TSPYL2 M1AP TUBB8 CNTD1 FBXW7 YEATS4 NOLC1 ARID3A EIF2AK4 CDKL2 PES1 NEK11 CDCA3 PNPT1 EID1 SYCP1 ARL2 NUP214 TRAPPC12 FBXL17 PSMG2 CHEK2 NAA10 PDGFRB RPA2 CDK2AP2 MPLKIP DLG1 POLE2 SEPTIN7 ARF6 ESCO1 CCND2 TRIM21 EHMT2 SLX4 KASH5 CNOT12 FANCD2 PRDM7 PDGFB LFNG SPAG5 FMN2 SFN CCNY TFDP3 FAM32A CEP85 AHR SOX9 RNF2 ORC4 CCNL2 NSL1 SPTBN1 HORMAD2 BUB1 RNF8 NEUROD1 NUDC MAP9 SND1 WDHD1 RIOK2 TXNL4B CENPE RTF2 CLIC1 NANOS3 MAPK4 GTSE1 MSH3 FLT3LG PIM3 TAF6 LAMTOR3 SPO11 NPR2 RRAGA RHOU LATS2 DMRTC2 BOP1 CBX5 CDKL1 ANGEL2 HJURP TNKS ALOX15B TUBAL3 INS DCTN1 TCF7L2 CDK5RAP2 MUS81 NUBP1 USH1C BMAL1 PPM1G IK WASHC5 PSMC2 MGA CDCA2 TUBD1 HCFC1 SYCE1L ERCC1 TDRD12 BRCA2 CACUL1 NEK1 SMARCD3 FBXO7 C6orf89 KNTC1 LRRCC1 POC5 TUBGCP4 PSMA7 HERC5 NDC80 GPR3 CNTRL DBF4B TRIM39 KIF2A ALMS1 PSMB3 KIFC2 BTRC TEX14 H1-8 RHOA TUBB4A LIG3 DHFR HAUS1 E2F2 STEAP3 KNL1 CNOT10 TUBA1C ENSA PDS5B RBBP8 MACROH2A1 BAX PSMD12 NEUROG1 TUBA3E MYB KLF4 ZBTB49 NR4A1 SPAG8 CNPPD1 TUBA4B PKD2 SDE2 TUBG1 KMT5A GOLGA8A LSM10 BRDT TDRD1 UBE2L3 PRKAR2B PIWIL1 AVEN HSPA1A MIS18A TEX15 KIAA0753 NUP62 NLRP2B ATAD5 CXCL8 PRCC SIRT2 MASTL DYNLT1 USP29 SPRY1 C14orf39 CDKN2A CDC25A MARVELD1 POLE3 OR2A4 FBXO4 SEPTIN3 CTC1 MAD1L1 PLRG1 CDK15 ODF2 TTN DTL TAOK1 TOM1L1 NEK4 PIN1 BARD1 DHCR24 PHC1 PRKAB2 PAX6 INO80 CTDSP2 PARD6B ESPL1 USP39 PDXP CTDP1 FZD9 HTT PPM1D TAOK2 CTNNB1 PAK4 EP300 E4F1 AICDA REC8 DDIT3 MED25 DCLRE1A MARK4 CNOT8 CEP295 MOV10L1 BRINP3 PDE3A CCNJ NABP2 RPTOR RRAGB RPS6KA3 CHMP5 POGZ PTPRC BRIP1 BID FLCN INSC TNFAIP3 MRNIP SPIRE2 RFC1 EZH2 HDAC3 LAMTOR4 SYCE1 CDK8 MCMBP KATNB1 UNC119 CCNC CEP41 NHERF1 VCPIP1 CLTA IQGAP1 TUBA1A MAD2L1BP KIAA1614 SEPTIN5 CLASP2 CCNG1 CDK9 ANK3 RTTN THAP1 NLE1 EHMT1 CHEK1 ANAPC11 RAD54B FOXC1 GAS1 RASSF4 ZW10 TTC28 KIFC1 CALM2 DCTN6 LIN9 CGREF1 PRMT2 RACGAP1 SRPK2 IPO7 KIF23 WNT10B RPA4 MKI67 FKBP6 NUGGC EPB41 PRKAR1A LCMT1 ANXA11 KHDRBS1 ZWINT NOTCH1 CHAF1B CCL2 GOLGA2 GOLGA8B PRDM9 PLK2 KIF4A RIF1 SUN2 BMP7 REEP4 BANP MAP3K8 SMOC2 UBE2I CHTF18 INSM1 CFL1 USP2 PIWIL3 PRKAB1 OSGIN2 CETN1 PDIK1L GJC2 TUBGCP3 EPC1 ASNS CYLD CITED2 PRNP CDK18 TCIM WRAP73 TTL HLA-G CRNN SPHK1 BCL2L1 CCNE1 NASP CPAP PSMC5 CHMP7 MAEA ANAPC2 RAN SKA1 FBXL15 IL1A WDR76 PPP3CA MX2 SFI1 DIRAS3 MYOG MAPK1 GNAI1 ARHGEF10 CEP295NL SKA2 CDH13 SON RGS2 PKMYT1 BOD1 TUBB1 MEIOB GLI1 CDK4 ENTR1 LEP AGO4 RFC2 CXCR5 PSMD1 RPL26 MCM4 ANAPC15 CDK5RAP1 CASP3 SYF2 KLHL42 ERN1 ATR CNOT7 LMLN FBXO5 GDPD5 E2F4 NSMCE2 DBF4 PRC1 ZNF318 PSMB9 FASTKD4 PRMT5 POLA1 CNOT6 SSNA1 PSMB6 NR3C1 CCNT2 MSH6 CEP290 PTTG1 TENT4A CNOT6L PSMD6 MAP3K20 MOS PCNA PDCD6IP CHD3 CEP135 MIIP OR1A2 RPRD1B NUSAP1 NCAPD3 CAB39 BECN1 SOX2 USP3 PAFAH1B1 ZPR1 TPPP ZNF711 CDCA8 RPA3 PPP2R2D FOXM1 CUL4B RBM7 REEP3 AVPI1 TGFA NEK2 IL12B PRKCD CABLES1 CENPW MSTO1 STAG3 MNS1 PSMD4 MCM7 DRD2 RPS6KB1 PRKACB SYCE3 MCIDAS CDK1 PUM1 MAPRE3 CLSPN BMI1 CTBP1 DAB2IP CIB1 BIRC5 HBP1 HHEX CALM3 ANAPC16 MEPCE PHIP PAF1 RING1 TIPRL TAS1R2 CENPF STAG2 DYNLT3 UBE2E1 HYAL1 MLH1 TP53 UTP14C C10orf90 HES1 YY1AP1 CDKN1A BAP1 CDC16 RHEB BANF1 GADD45GIP1 CCNF RDX TUBB4B UHRF2 RFC5 SUGT1 ASAH2 EIF4E INTS13 OIP5 JUNB DONSON NF2 C2CD3 TERB1 LZTS2 NOP53 DMRT1 CDKL4 ITGB1 RRAGC ORC3 TUBA3C TBX3 TMEM250 APC ACTR1A ZNF385A ATRX STK10 CALM1 DACT1 EPGN PSMA1 RGS14 EDN3 RAD23A RBM38 PPP2R2A YAF2 NUPR1 PLD6 PRKCE CNOT11 CDK7 INHBA OPN1MW2 LATS1 ZFHX3 SPRY2 OPN1LW DYRK3 SMPD3 WNT9A FEM1B POLE HAUS8 TACC1 PHC3 CEP76 NPM1 TPX2 LIN37 ASZ1 MRE11 TNF P3H4 FZR1 CUL3 LIN52 CCNK RIDA FYRD1 SBDS PER2 IQGAP3 PCBP4 CEP192 RBBP7 E2F1 LPIN1 ZWILCH PPP1R9B TP73 TUBA3D DNA2 ATF5 HEPACAM2 UBXN2B CDK17 THOC5 FBXL6 CEP120 RPS15A HSPA2 FGF10 DEUP1 UBB CEP63 PSME1 SFPQ SEPTIN1 CATSPERZ RSPH1 RMDN1 HRAS WAC PSMD3 RAD9A URGCP VCP MCTS1 BCAT1 CNTLN TOPBP1 VPS4B PKP4 AURKC TRIM35 MSX2 ANXA1 ABRAXAS1 HAUS7 CCNO TP53I13 MOK NANOS2 HNRNPU PRKCA FOSL1 SLFN11 UBE2E2 PPP1CB MICAL3 UHMK1 CDK11B ANAPC10 NABP1 RFC4 INCA1 NEK9 CHMP4C CAB39L BTN2A2 TMOD3 MAGI2 DYNC1I2 IFNG CORT TAF2 STK35 UIMC1 PSMF1 TDRKH RGCC SSTR5 TTYH1 WNT4 PRDM5 YWHAG KIF13A STOX1 MYO19 PSMB5 TUBGCP5 MTOR KLHL9 EIF4EBP1 TUBGCP2 CDC20 RASSF2 USP22 ARL3 EDN1 SGSM3 ORC6 TIPIN CENPA KCNA5 PSMC3 BCR ORC2 GFI1 CCAR1 TAS2R13 ROCK1 PHLDA1 CHAMP1 HMCN1 AAAS NEK7 UBA3 ASCL1 TUBA4A SMARCB1 L3MBTL1 CDCA5 RPA1 GRK5 KLLN HAUS6 L3MBTL2 PSMC3IP MCM8 DDB1 CETN2 HFM1 ADAM17 POLA2 NPPC UVRAG YTHDF2 RHOC CEP250 RCC2 CDC14A MAEL MYBL1 NR4A3 HMMR CDC34 LSM11 DACH1 LIF TUBB8B CCDC124 SMC5 PDS5A IPO5 MAP2K6 CHMP2B RAB11A PPP1R12B LIMK2 MAPK3 NSUN2 EML1 CEP43 FES GIGYF2 RPS3 KIF20A CCPG1 PPP6C PPP1R13B MLH3 RNF212B CHFR PPP2R3B PRR11 VASH1 NR2E1 TRIAP1 RACK1 MYH9 CAMK2N1 NUDT6 FBXO6 MAPK13 PLAGL1 CDK16 SGO1 NTMT1 NUDT16 PRKAG3 STAT5B MYOCD PELO CCNH APPL1 USP16 PBRM1 AKT1 RXFP3 MNAT1 SKP1 ZBTB17 SSX2IP RBBP4 MARF1 CENPQ ABL1 MZT1 MCPH1 PSMA8 NANOGP8 NPM2 LLGL1 SMC1A ATRIP TEX19 MDC1 PSMA4 ID4 PYHIN1 DCTN3 NEDD9 INSM2 POLD1 RPRM MLXIPL PSMD2 PBX1 SUSD2 PKHD1 NUPR2 ATF2 RAD51D GEN1 PPP1CC ANKRD31 RBL2 FAM9A SEPTIN14 HTRA2 BIRC6 POLDIP2 PPM1A STK11 CSNK1A1 TGFBR1 CHMP4A MRGPRX2 PSMD11 GPNMB TMEM14B CTCFL FBXL7 HAUS5 H2AX RNF4 GSPT1 PTEN PHF8 SEPTIN2 RCBTB1 PRPF40A TRIP13 ORC5 ZNF324 TM4SF5 PSMC1 CCNA2 CCNQ CEP57 MCM10 SNX18 CUL1 KMT2E ADAMTS1 GINS1 STRADB HEPACAM CLASP1 SMARCAD1 POLE4 CENPH PPP2R1A TAF1L PSMB1 KLHL22 KLF11 PRKAA1 RRAGD MIS12 KNSTRN RNF167 SPDL1 CEP126 IL12A DOT1L AJUBA RAD51 DRG1 CYP26B1 JTB MSX1 NIN NEDD1 RAD1 CKAP2 PPP1R15A PLK5 SOX11 RAD17 CDK5RAP3 MTBP CSPP1 CCNG2 PHB2 BCL6 SGO2 DMTF1 PSMD10 PAXIP1 PSMD8 PPP1CA AURKB TGM1 KIF18A IRF6 MIF RAB35 FBXL8 GADD45B MEIOC EVI5 TRIM32 SLC38A9 TTC19 PHACTR4 ERH EVI2B IHO1 LIG1 TLK2 KLHL13 MYO16 PEA15 PIMREG CDKN1C CCNB2 CUL2 MYBBP1A DMC1 GJA1 CDKL5 GTF2H1 CDK5R2 RINT1 TP53INP1 FANCA CDK12 TEX11 NACC2 CCNB3 PSMC4 PIK3R4 XRCC2 MAX PHGDH TBCE STIL MEIS2 CAMK1 PKN2 NOX5 CYP27B1 PIM1 TERB2 EPS8 BRINP2 SMC3 TERF2 FAM9B CDC5L SRA1 NPAT KIF4B NR2F2 AURKAIP1 BRSK2 EFHC2 OBSL1 CNOT4 CDKN2D STAMBP SAXO6 AKAP8 TAF1 SLC25A33 EFHC1 ITGB3BP PSMA2 EME2 APPL2 RABGAP1 PRIM1 CTDSP1 PSMB2 ING4 AZI2 HSPA1B FGF8 PTK6 MAJIN ZFP42 PBK AHCTF1 NAA50 KIF2C TUBA1B PSMB8 DAPK3 STK33 HEXIM1 IRF1 BRD4 PDCD4 KAT14 SVIL TOP6BL MAPK7 XPO1 INHA TP53BP1 OPTN KAT2A KIZ CCP110 TEX12 LILRB1 CDKL3 HMGA2 LMNA WDR6 HGF CDC42 CCNI2 DDIAS ANAPC13 HMGN5 SIRT7 SEPTIN8 FBXL12 PML MAP3K11 ABCB1 STRADA SIX3 RNASEH2B CCNL1 ACVR1 CDC73 CHAF1A NCAPG2 RALA PRMT1 INTS7 SETMAR NCOR1 PSMB11 CDK10 BIN1 SEPTIN11 PRKAG1 SEPTIN12 EME1 EPB41L2 RALB SYCP2 PSME2 AUNIP PCM1 TTK AATF SEPTIN4 PHF13 BRCA1 MADD KLHDC8B RB1 TRIOBP DAZL KIF15 CDKN2C TACC2 ABRAXAS2 STXBP4 BAK1 PKIA ZNF16 FBXO43 TRIM36 SENP6 MAPK12 CNOT1 ZNF268 PSMD7 BBS4 KPNB1 CCNDBP1 PSME3 CTDSPL SPOUT1 TTBK1 SAC3D1 ATM NUP37 LIN54 PTPA RPS27L PTPN6 CCNI HPGD ID3 PCLAF ZNRD2 ARAP1 TET2 TAF10 CDK2 CHMP1A MYH10 SASS6 CDK19 CRADD CKAP5 RYBP GFI1B USP17L2 SLC39A5 SEPTIN6 DNM2 ANKLE2 LAMTOR5 CARM1 NME6 CSNK2A1 MDM2 ARL8A KIF18B WEE1 TOP3A EML4 NEK10 TYMS STRA8 HAUS2 SH3GLB1 GPR132 TUBB6 SOX15 PIWIL2 CHMP6 RHNO1 NUP88 ORC1 ARPP19 ERCC2 FOXO4 CCDC8 TMEM8B KIF3A TFAP4 BRCC3 HSF1 ZFP36L1 RAD51C KCTD11 MEI4 CEP55 CTDNEP1 CHMP4B GIPC1 BLCAP ZNF503 HECW2 PTPRK CEP68 MED1 OPN1MW FHL1 ATP2B4 PSMC6 CHMP2A REC114 MISP RFWD3 FSD1 ANAPC1 ZNF703 PSMD14 TUSC2 EXD1 WBP2NL DCDC1 CDK11A DCUN1D3 APBB1 KIF25 JADE1 WASL TXLNG DDX3X MEIKIN BTG3 STAT3 CNOT3 ACTR2 CLTC RAB11FIP4 CASP8AP2 CDK20 ALKBH4 HAUS4 STMN1 KLHL21 DNMT3A PSMB10 WHAMM PPP1R12A JUND EZR E2F3 TUBG2 SPDYC WAPL BABAM1 PARD3 CDK2AP1 UBD PCGF2 RB1CC1 FZD3 DDRGK1 ROCK2 CENPV CSNK1D SMC4 CNOT9 SLF2 BOD1L2 KRT18 CDC23 SLC26A8 SETD2 SUV39H1 KIF2B PIM2 PSME4 THBS1 ZC3HC1 PROX1 MECOM PMF1 SKA3 SERTAD1 HUS1 MCM2 KIF22 USP8 PRKAG2 MAPRE2 VRK1 TAL1 GAS2 ANLN NUMA1 TENT4B HAUS3 RHOB PTPN3 RBX1 WNT5A UBE2S BCL2L11 TSG101 TUBE1 BTC PRDM11 PPP2R5B TXNIP PDCD2L BTBD18 DIS3L2 GSPT2 PLPP2 GBF1 RFPL1 MTA3 CDC27 SPIN1 BUB3 DRD3 RMI2 HMG20B EGF SKP2 GATA6 CCNT1 POLD4 CALR MAP4 CCNB1 KATNA1 CEP70 ROPN1B TUBA8 CDC25C FIGNL1 TIMP2 RAB6C HSP90AB1 TTLL12 FOXN3 NIPBL BUB1B TFDP1 RPS6KA1 SEH1L CDC7 BIN3 TOGARAM1 ESCO2 SPAST TMEM67 PPP1R1C TUBB HORMAD1 USP44 TICRR FLNA ESX1 RASA1 CENPX MYC RBL1 PCNP AURKA CASP2 SPIN2A NDC1 GMNC RAD9B PCGF6 E2F5 GAS2L1 NDE1 TPRA1 ACTR3 DNMT3L GEM FBXO31 CEP152 HSP90AA1 MAD2L2 MAPK15 PPME1 IST1 PHOX2B MEI1 DCTN2 WIZ SRC MAP2K1 PIWIL4 USP47 CEP72 CINP HDAC8 CEP131 TPD52L1 CABLES2 TADA3 BCL2 IKZF1 RCC1 FANCM KIF14 XRCC3 SDCBP BTG1 SACK1D RAD54L ESRRB CNTROB EREG CCNE2 UHRF1 PRIM2 TXNL4A ECD JMY TUBB3 BIRC2 ERCC6L GPER1 DDX39B BMP4 CRLF3 MAD2L1 KANK2 CBX3 YTHDC2 ECRG4 ANAPC7 LZTS1 LRP5 LGMN CCNA1 FAM107A RNF212 KLK10 HIRA ASPM DLGAP5 ERCC4 SIK1 USP51 TRIM71 TOGARAM2 INSR SYCP2L ACTB CECR2 PINX1 USP37 NBN E2F8 PLK4 MAPRE1 PIK3C3 ZFP36L2 MEN1 ETAA1 ING2 DYNC1LI1 AKAP9 TOM1L2 CCNJL BCCIP ID2 SFRP1 MAPK14 CDKN2B HASPIN UBE2B ERCC3 CDKN3 BRINP1 PTGS2 NUP43 PSMA3 FAM9C SENP2 CDC37 TLK1 ZNF655 SRSF5 KAT2B PSMA5 NDEL1 NES CCNYL1 SMC1B SPATA22 LAMTOR2 PIAS1 PSMD9 RAD51B EIF4G2 IFNW1 SIAH1 FOXA1 GATA3 CUL5 SLF1 DSCC1 CHMP3 TERT ANKRD53 SEPTIN10 ERN2 ZMYND11 CGRRF1 IGF2 MAPK6 FBXW5 CCNP MUC1 ILK CCAR2 CCND3 PARD3B NOTCH2 CDK13 XIAP MIS18BP1 SLC16A1 PKD1 ING1 PRKCB AFAP1L2 SOX4 SETDB2 FGFR1 SUZ12 PARP3 CDKN1B CDK3 PRKACA CYP1A1 HINFP KDM8 BOLL MND1 PPP2CA NINL PRPF19 AKAP8L PIDD1 TUBGCP6 RMI1 YWHAE IGF1 SAPCD2 SMC2 NAE1 RANBP1 FBXW11 BMP2 INTS3 DYNLL1 BLM CUL9 KIF3B SPECC1L RAD21 NSFL1C BABAM2 CDC25B EED SKIL PPAT UBR2 RTKN RPS6KA2 HELLS LRP6 TOP2A RAB11FIP3 POU4F1 CLTCL1 CDC45 SPICE1 EGFR DDX4 LLGL2 PLK3 OVOL1 MCM3 CEBPA KLHL18 MSH5 CAV2 CKS2 CENPC DCLRE1B NUDT15 DUSP3 APAF1 CROCC ZFYVE26 HIPK2 SNX9 SIAH2 CREBL2 AKT2 PCNT RECQL5 PIBF1 GPSM2 RRS1 XPC RASSF1 PSMD5 PAGR1 PGGT1B CEP78 GML MAU2 PLCB1 MITD1 SPC24 EIF4G1 CRY1 WTAP TRNP1 CAMK2A TERF1 RRM1 RAE1 HEXIM2 BACH1 ZNF207 ARL8B CLOCK DDX11 TUBB2A CDC123 TMPRSS11A LAMTOR1 FOXE3 MELK CKS1B TSC1 TFDP2 CSNK2A2 RIPK1 UBE2D1 RRM2 WEE2 MS4A3 RAD21L1 E2F7 DUX4 FEN1 CTCF CUL7 CCSAP USP26 RFC3 PARD6A BRSK1 TDRD9 GADD45G APBB2 POC1A RARA TP53BP2 SCRIB APEX1 CCN2 BTG4 PRR5 SUV39H2 CUL4A PTTG2 RAD50 RBM14 ANAPC5 GNAI3 MAP10 TGFB1 ERCC6 HACE1 CETN3 SPDYA USP28 CCDC69 TARDBP SPC25 PSMB4 CENPT ADARB1 SHOC1 PTPN11 FBXL22 KCNH5 MECP2 RUNX3 SH2B1 FAP CAPN3 SPIRE1 KLHDC3 WDR12 CDK5 OFD1 GNAI2 PPP1R10 PRKDC ANAPC4 CHORDC1 ARHGEF2 MCMDC2 BORA USP33 RUVBL1 POLD2 EMD NCAPH2 CCND1 KIF11 SNX33 SHCBP1L PPP5C NCAPD2 HECA RNF112 CENPS CNEP1R1 USP19 TRIM37 PSRC1 DUSP1 CHMP1B NEK6 GPR15LG SEPTIN9 CD28 SLC2A8 CEP97 NKX3-1 UPF1 GIT1 PTP4A1 TSC2 PARD6G CDK14 CDT1 STAG1 MNT RTEL1 SMAD3 METTL3 USP9X TREX1 MCM5 ZFYVE19 BRD7 STARD9 ZNF830 MYBL2 TPR CDK6 FGFR2 NEK3 APP CDC14B TACC3 RRP8 ACVR1B CHTF8 COPS5 ARF1 GADD45A ACTR8 CLIP1 ANKRD17 GMNN CDK5R1 CNOT2 ANKK1 SPIN2B SIRT1 ECT2 THAP5 BEX2 MRPL41 EXO1 NCAPH DSN1 CEP164 POLD3 PRKAA2 MDM4 IL10 SIN3A ZMPSTE24 JUN VPS4A FANCI CDC14C SYCE2 CDC26 BAG6 THOC1 NCAPG TBCD CCNB1IP1 MSH2 E2F6 PCID2 BTG2 GAK PSMB7 WDR62 AIF1 TUBB2B CIT UBE2C SMIM22 TGFB2 SDCCAG8 AXIN2 RPL23 GTPBP4 SLC6A4 FOXG1 CUZD1 SENP5 ADCYAP1 MCM6 SIPA1 TOPAZ1 TOP2B TAOK3 NFE2L1 PLK1 NUF2 CSNK1E TIMELESS INCENP IL1B PLAAT3 FBXL3 UXT MSH4 CDC6 SRSF2 CD2AP KIF20B LIG4 HSPA8 FIGN

Column: ADVS-11-2307554-s010.xlsx-Table_6-Unnamed_5
Genes (378): ZNF16 CASP2 PLK4 NR4A3 CKS1B ANAPC5 NR2E1 RARA PBX1 PCID2 RAB11FIP4 CKS2 MRGPRX2 DBF4B CDK9 EIF4EBP1 AURKA SFPQ C6orf89 GTSE1 PDGFB FOXA1 PTPN11 PCBP4 CNOT7 E2F8 NUP62 CNOT12 DYNLT3 GPER1 FAP PKD1 TOPAZ1 TBX3 CDK1 MDM2 UBE2B GEN1 PAGR1 PDGFRB CSPP1 CCND1 TTL LFNG CDK5R1 EGF CUL4B ABL1 DMRT1 CEP120 FEN1 LGMN HYAL1 RACGAP1 PHOX2B CDK10 DUSP3 UBE2E2 NUDT16 BTG2 SMPD3 DRD2 PLCB1 EREG INO80 SRPK2 TGM1 SMARCD3 MED25 SLC6A4 E2F4 HCFC1 MEPCE PLRG1 ZBTB17 SH2B1 BECN1 CDC25C SIRT2 KMT2E NPM2 GML STOX1 CCNT1 SACK1D KIF14 ZNF711 CXCR5 FZD9 HMGN5 CDC42 MEIOC PIWIL2 BRCA2 CDCA5 ZNF385A CDC7 INSM1 PIDD1 MED1 CCND2 USP19 TRIAP1 CHEK1 CDC27 RXFP3 CDC45 CCNYL1 HSPA2 LRP5 EIF4E RANBP1 PSMD10 AKT1 DAB2IP ATAD5 RPS15A RHNO1 DRD3 RPL23 FLT3LG MDM4 SLF2 CDT1 CNOT1 SSTR5 POU4F1 DBF4 ZNF268 BTC AIF1 CNOT8 FOXG1 CCNB1 INS DYNC1H1 EVI2B RNF112 ANXA1 BCL2L11 ANKRD17 MIF OR2A4 BRD4 PSRC1 CPAP CENPV HNRNPU MUC1 RAD23A ADAM17 STAT5B IL10 PRKCA MSX2 EDN3 HSF1 MSX1 ATRX SMOC2 NUMA1 ANAPC4 UBE2C KIF23 CCNY PRKACA MACROH2A1 THOC5 AURKC PAF1 PRDM7 DDX11 MTBP UBXN2B CNOT9 CHEK2 DYRK3 CDC73 ECT2 APP ADAMTS1 ARID3A PPP1R10 CNOT11 TRIM32 YTHDC2 SVIL TRIM21 GPSM2 CUL4A CCNK DAZL VPS4B IGF2 NUSAP1 PLAGL1 MNAT1 ATM CRADD TFAP4 MAPK15 PLK2 CITED2 TPR GIPC1 USP2 EP300 RAD51B ROCK2 CDC25B FOSL1 FOXE3 DLGAP5 NUPR2 IL1A RPS6KB1 BRCA1 OPN1MW2 SOX4 DDX39B CDK4 NKX3-1 ANAPC11 CCN2 FGFR1 MYOG TFDP2 RCC2 CUL3 SETMAR PHIP KIF20B TFDP1 NEUROG1 BAX STXBP4 CNOT4 DDRGK1 CARM1 ASCL1 CDC23 ID2 PRMT1 RPL26 PCNA ASNS RRP8 MYBBP1A AURKB NANOGP8 CYP1A1 HMGA2 PAFAH1B1 SPAG5 MAPRE3 CDC25A PPP2R5B TGFA LSM10 DTL KIF3B CCNT2 PKD2 GDPD5 CDC6 NIPBL POLDIP2 CD28 TAS2R13 CIT FGF8 PKN2 RAD51C EGFR IGF1 TP73 APEX1 CDKN1B CDC16 SRC EZH2 TAS1R2 EDN1 SOX15 CCND3 MECP2 GADD45A WNT5A USP22 WNT4 CDK2 CNOT2 EPGN PKP4 NSMCE2 FOXO4 ANAPC7 LSM11 SPAST DDX3X NSFL1C RPTOR NPM1 CCPG1 CDK5R2 WIZ GATA6 CALR SMC5 FGFR2 RAD21 PML RB1 THOC1 TGFB2 NDC80 HSP90AB1 CNOT3 IL1B OR1A2 MAP10 MAD2L1 POC1A PHB2 E2F7 SLF1 PGGT1B PROX1 RGCC CDKN1A TAL1 RDX TMOD3 SFN EIF4G1 CEP295 MLXIPL CDC14B UHRF2 PLK3 FBXO5 HES1 RBL2 CNOT6 GLI1 KLHL18 TP53 NUPR1 OPN1LW RHOA SPHK1 PTK6 FGF10 ANKRD31 TERT PRDM9 CRLF3 CDC14C CDC14A MEIS2 LRP6 KCNA5 SIN3A XRCC3 INSR CNOT6L DYNC1LI1 CNOT10 RAB11A E2F1 CRNN ESPL1 WNT10B SPDYA MTA3 PRKCE OPN1MW OVOL1

Column: ADVS-11-2307554-s006.xlsx-Table_7-Unnamed_2
Genes (1017): SORCS3 GXYLT2 GADL1 GSTA5 USP2 SLC9D1 ZSWIM6 BAIAP3 PNLIPRP2 TRPV1 PLPPR4 VASH1 ALPI GALNT16 ELFN1 PRR18 EXOC6 CHST13 SULT1A3 TRIM24 SLC6A6 LOC728392 TNN TPPP NKD1 SLCO2B1 GNMT CIDEC GP5 FN3K DEFB1 MBTPS2 SLC6A3 EPO WNT7B CAPN13 RIC8B EIF5A2 CYP1A1 SLC47A1 ATP12A FTL MNMIP1 ZCCHC2 NCALD ACOX3 ARG1 SLC5A9 SAMD11 ERBB3 BSN NALF1 CASQ2 ZNF610 ABCG1 ENPP5 METTL25 TRIM6-TRIM34 EML5 ACE ACVR1C SLC8A3 FA2H TRIM14 SAMTOR ZSWIM5 CIDEB PLG SEMA6A LYN KCND1 EBF3 NTN1 SERTAD4 PNPLA2 DNASE1L2 NFASC PBLD MAMLD1 RGS1 RBM43 LRIG1 INHBC PLEKHG6 ARMCX5-GPRASP2 TM4SF5 ZC3H10 TNFRSF9 ALDH8A1 PNRC1 SLC6A20 TLE3 GLYATL1 BSND ERV3-1 MLXIPL PRKAR2B IGIP TMEM229B GAREM2 ADAM22 RBM11 GLIS1 MCTP2 KRT15 IL1RAP CBX7 INTS8 NRTN FCRL5 NRIP3 SPSB4 PTPRZ1 SLC35F1 ADNP2 ITPR2 TMEM45B ATOH7 FRY BEX1 BOC TBC1D24 NUTM2D ALDOC KANK4 SLC51A DDC CFB SMCO4 CA1 XK STARD5 AHI1 CHRNA5 IGSF1 COL28A1 SLC2A13 NID1 COL6A1 FAM3B TMED6 CPNE4 DCAF12L1 ETNK1 SMYD1 GNAO1 MT1G ABCA4 SLC26A3 DENND2C MMP28 HSFX1 DHRS1 OXER1 FAM171A2 TCF21 ACOX2 ARHGEF6 TAFA4 ROBO2 MYH14 SSTR1 ELMOD1 LRRK2 TPCN1 TRPV5 MMP1 CDON CATSPERG ALOX15B TTYH2 OOSP4B FHDC1 HHEX G6PC1 SLC38A3 TNNI1 FGL2 ABLIM2 LARGE1 TMEM169 ADSS1 ACADSB MYO7A FADS6 KIF11 ROS1 FBXL7 MTTP TENM1 HIBCH SMPDL3A MBOAT4 SCML4 CLDN10 GAS2L3 TMEM132B FLT3 HMGCS2 KREMEN1 CACNA1S PCDH1 VAV3 FETUB NUCB2 HAMP HACL1 PLA2G7 KIF7 EPHX2 OVOL1 ZYG11A RND1 CA4 MT1M ASS1 SLC30A8 DDIT4L AMHR2 MT1X CDH7 CRYM ATP8A1 CYP19A1 GPR146 FAM151A ITIH1 NPTXR FAT2 ITIH4 PI15 TMEM88 NHERF4 SEC23IP PAK3 TEX15 ATF7IP2 BCHE EPHX1 TKTL1 RAPGEFL1 PLA2G4F NF1 UBE2QL1 SLC22A17 CPB2 SAP25 CKMT2 ACAN IGDCC3 MSR1 ANOS1 HAS3 RXRG AR P3R3URF-PIK3R3 MAP3K14 LDAF1 SLC6A8 PARP12 VSTM5 CCKBR TNRC6C KNG1 P4HA2 SULT1C4 KIRREL2 HSPA6 POPDC3 PPP4R4 SUSD4 NPPB SLC24A3 GCAT HERC6 ID4 APOA5 COL2A1 OGDHL ADGRD1 ZMYND15 BEND4 COL22A1 DHRS2 DHRS4L2 CYP2U1 LOXL1 LHX2 SWI5 CAT PKD1L3 BTN3A1 HCN4 WIPI1 RAPGEF4 GC STOX2 GPAM FAM217B ALOX15 CHRNA3 CADPS2 CUBN RTL4 UNC5D RBBP8NL TRIM67 CCDC149 DNM3 H2BC15 WRN BMP8A ATP9A STAU2 ENO2 PLCL1 SLC10A4 RHOV TRIM73 ALDH1L1 BCL2L15 HRH2 ACY3 ABHD3 NIPAL2 ADGRG2 FAM229A ENTREP2 NANOS1 SLC43A2 TTC14 DLK2 AVPR1B DIRAS1 FAM110B PGBD5 PPP2R2C NRG2 BKGD CGREF1 DOK6 PDK3 PRODH RBP5 JAM3 RAB40B SHROOM1 RCOR2 GABBR2 FAM149A TRPC5 PTN CACHD1 TRH CLDN3 BMP8B MAP3K4 SUSD3 MYH4 SLC2A4RG SDK1 HBG2 ARHGEF40 HHLA2 SLCO1B3 CHST6 PRRT2 GATA5 FABP7 NIN ST8SIA2 NR1I3 DACH1 CA8 LRRTM1 FUBP1 CCSAP ISG20 HDAC5 SYT2 P2RY6 MYL5 REL RBP2 KCNC3 RHOB FNDC5 IFIH1 ELP4 LONRF2 KCNS3 MAT1A MAPRE2 MFSD8 AQP4 SOWAHA TVP23C-CDRT4 PLCG2 ZCCHC24 OAT HLA-DMB EBF4 ZBTB44 BRINP2 TMEM63C ZNF138 RDH5 CPT1A MST1 PSME4 CAPN6 PPA2 CA12 PANX2 ABCA5 LGR5 CEBPA GJD2 CTBS DGKQ GK5 CREB3L3 SLC9A2 CFAP221 CHRNA7 SLC16A10 DUOX1 STAR LDLRAD1 BBLN FGB SLAIN1 ZNF395 NEB OGA SLC16A14 FBXO10 GPLD1 SCN3B ANKS4B SLC22A8 KLHL29 TST AJM1 TAC1 TRMT61B ARL5A CES4A BRINP1 CLDN18 CDKN3 SLC38A4 AJAP1 IGSF11 CXXC4 TNFRSF1B CAMK2G ACSL1 REEP6 XPNPEP2 GLCE DNAJC5B CD38 ABCG8 GDF6 ENPP1 CDAN1 CTXND1 GOLT1A PCK1 DCLK3 SFRP5 FZD4 RUNDC3B ACSM2B PPHLN1 TENT5C EPHA6 HHAT MRO MUC20 GSDMB ITIH2 NDNF SYT7 HID1 SNAP91 ARFGEF3 EFR3B LGI2 LY75-CD302 ACSL5 PMF1-BGLAP DENND2A FAM20A MBP WDR72 MAP2 TF ADAM23 NCAM2 SLC25A18 NPNT GCLC HSF4 GKAP1 SMAD9 SLC28A2 GALNT12 IFIT1 PRSS12 SLITRK3 CEP78 CYP8B1 NPTX2 HELZ2 CFAP91 DUSP9 TUBB3 DPP6 GJB1 CNTN3 SLC15A1 SNCB ANG DACT2 ABCB1 GMNN SULT2A1 PIPOX PLA2R1 LDLRAD4 DDTL COL11A2 RCAN2 BCO1 FTCD PRRT1B SERPINA10 TTR APOH CACNA1B CDH4 FZD6 FOXC1 RELB SNTA1 CDKAL1 IGFBPL1 IRX2 TMEM200A SERPINA6 L1CAM SCGN ABCC3 SNAI3 ADCY5 MS4A10 CLYBL SYN2 SMO KCNH6 ITIH5 TCEAL5 MEIOC COXFA4L3 TTK CYBB XAGE2 CLU RYR2 RGN NGEF LCORL MMP10 NUP210 PROM1 ANO4 XKR4 GOLGA7B CDKN1C SLC22A7 KIF16B TMEM130 RIPPLY1 WNT9A CASZ1 KYAT3 TEKTIP1 MAOB TVP23A DUSP15 NBEA SCUBE2 FIG4 MOGAT2 TMEM179 PROX1 CSMD1 KCNQ1 KLHL3 CAMK2N2 KLHL13 YPEL1 TSHZ1 SPOCK3 NRG3 ACAA1 MT1E TMCC3 QSOX1 NRGN SEMA6C TRPV4 TBCK ASB5 ADAM28 CD99L2 FAM20C SPTLC3 GRAMD1C SNAP25 MAPK4 SLC17A2 ENTPD3 GLI4 CSPG5 GJA5 FAM78A VASN PCP4L1 SALL3 MOXD1 CLRN1 OTC TAFA5 SYCE1L IL11RA GDF10 ESYT3 ZDHHC11B OSBP2 PAK5 HNF1A SESN3 GPD1 BUB1 NLRC4 SERPINA7 ADGRB2 C6 AFMID CACNG4 TSHZ2 IL1RAPL2 PRLR SLC27A6 B4GALNT3 SCN7A RHBG GPR153 FBN1 ABCD1 TUBB4A H2BC4 PROZ SERPIND1 FMO5 ZNF844 ISX SLC39A5 CYP4X1 CAPN5 TNFRSF11A CLGN CRISPLD1 DGAT2 EPHA10 GJA3 SARDH GABRQ DCXR LHPP FGG ENPP7 OPRK1 OPN3 GNAZ MT1H GPC5 BMF APOL6 TIPE3 DGKK KLF2 WSB1 CYB5D1 GCGR MSS51 SLC6A13 RALGPS2 RASSF5 ABTB3 CCNG2 VSTM4 MEP1A SLC26A1 GDPD2 EPHX4 PDE6D RIMS4 PHGR1 ADAMTS18 FGA MT1B SULT1C2 CPN2 GPR101 NEU4 TNFRSF19 FARP2 CD83 GNG13 SLC2A10 TBC1D31 PIF1 FREM2 MFAP4 GPM6B CYP27A1 TMEM117 SEC31B DQX1 ZNF487 IQSEC3 PRODH2 RIMKLA KCNJ12 ASB9 CASP9 TMSB15A DACT3 GSTA1 APOB RSPH3 TNFSF10 AKR1D1 PAG1 ERO1B HMGN2 ENAM HTRA3 KREMEN2 PSMB8 CHST8 AMN AGXT IHH HS6ST3 POU4F1 LPAR3 APBA1 CLDN14 USP30 XCR1 SORL1 ALDH6A1 TUBA8 FNDC1 CXCL16 PTPRS ENPEP RBP7 HTR3A TBCD ENPP2 SUSD2 RNASE4 BHMT GALNS OAS2 ADAM8 C3 QRICH2 TCAF2 DDX60L SMTNL2 SLC25A12 GPBAR1 TMEM107 LEAP2 NUP62CL CMC4 PLA2G12A ESPN VCAM1 LYPLAL1 GABRP DLGAP1 PREX1 RILPL1 CD248 DPYS VWA5B2 IFI6 HPR RASD1 LGMN SLC47A2 APOA4 AOX1 PCCA RYR1 SLC17A1 ABCG5 MCOLN3 FOXA3 TSKU ABCB4 ETNK2 RNF150 PECAM1 CD47 STK33 KIZ FAM222A SLC5A5 F10 FAAH2 CA2 DRD2 CHKA KCND3 ITGA9 CMPK2 CYP4F3 CTNND2 ARK2C ADHFE1 SLC30A2 ARHGEF4 PHLPP2 GP2 ANPEP DNMT3B GLYATL1B FAM117B GPR78 APOC2 LDLRAP1 ST3GAL3 OCA2 JMY KCNJ6 EYA1 ELOVL4 GSTA3 CACNA2D2 HNF4G MMP11 PGAM2 CD302 DIO1 GSTA2 ABTB1 FAM171B ANXA13 WNT6 ALDH5A1 HTR1D TEF RDH12 GPRIN3 OR51E2 HSPA4L ADAMTS16 GRAMD1B CLDN9 CRYL1 SLC41A2 NRARP MCRIP1 CTRC GPD1L PTPRN SPTSSB PLEKHH1 HP NAPEPLD CYP7A1 SEMA3F SACK1D AUH CSRNP3 DOCK3 SCN3A KLF14 FPGT SLC30A10 SIDT1 RET SOAT2 ERICH5 CPM DDX60 SPEF2 SLC5A12 CADPS SEPTIN3 NAP1L3 VTCN1 AQP11 SLN CD40 DGAT1 AOC1 IL10RA C3orf70 CYP39A1 TOX3 ABCB6 APOC3 ACTN2 CLDN4 MOGAT3 GCKR NCAM1 PRMT3 AMIGO3 GPRC5C SLC10A1 DCHS2 STOX1 CLDN19 ARMH4 BCL2L11 TMEM215 CYRIA CA10 LDB3 MT2A GIPC2 NPHP1 CIBAR1 BNIP5 SCARF2 INPP5A ABCA13 BTN3A3 RASGRF1 F7 MT1F TMEM8B DPP4 APOA1 GOLGA8N BST1 MAFB URAD KLHL15 STUM HSPB7 CILP2 SLC16A9 GDPD5 GBA3 MUSTN1 DUSP18 TPBGL UNC119 SLC13A5 SERPINF2 NUSAP1 THEMIS2 AKR1B15 SELPLG EPHB1 GCFC2 KIT KCNK13 HYKK ABAT FMO1 MERTK CDK18 RAB43 ENTPD5 VPS54 SLCO5A1 IFIT3 MAFA PEPD SEZ6L2 EPOR SYT9 AMER3 CHPT1 ART5 TOP2A BCAS1 FXYD6 DLGAP3 FGFR3 CLSTN2 C2CD2 FABP1 SERPINA5 IFI44L KCP SCNN1D EVL PRKCB GPR171 CYP46A1 HPCAL4 DMRT2 CDX2

Column: ADVS-11-2307554-s006.xlsx-Table_7-Unnamed_3
Genes (1017): METTL25 TRIM67 CCSAP LEAP2 GK5 TBC1D24 SLC26A1 USP30 GADL1 ZNF395 TBC1D31 ZCCHC24 CILP2 SEZ6L2 CLDN9 GLYATL1 BEX1 TMEM8B ACAA1 GIPC2 CA4 TCEAL5 CACNA1S PAK5 HIBCH CCNG2 BCAS1 CYP8B1 ACAN ARMH4 SLC6A13 PTPRS GDPD5 OTC TMED6 KANK4 GNAZ ACY3 ZYG11A HTR1D ASB9 PANX2 CHKA RIC8B CGREF1 ABCG8 IFIH1 MT1H INPP5A HTR3A KLF2 FARP2 RBBP8NL SCGN DCHS2 SLC16A14 MAT1A CHST6 ADAMTS18 NUTM2D CLSTN2 BTN3A1 GNG13 ENPP5 GLCE NUSAP1 RET DUSP9 KCNH6 LCORL SERTAD4 ATP9A L1CAM GOLGA7B ABCG5 CAMK2N2 TPPP RDH5 ENPP7 CREB3L3 PIPOX LHX2 GRAMD1B DLGAP3 ARG1 ALDH5A1 IQSEC3 LONRF2 DEFB1 FN3K ZNF610 KLF14 CAT ARHGEF4 EML5 FAM3B FTL CA8 NKD1 NDNF CD83 CYB5D1 GOLGA8N NRARP XCR1 GDF10 LRRTM1 HHEX AQP11 ABCB4 FAM151A AQP4 TM4SF5 EIF5A2 ZNF844 SLC47A2 CLGN PLCG2 DGKQ JAM3 MAP2 TPCN1 RNASE4 ACTN2 LGMN RXRG AUH CFB SWI5 F10 PDE6D GABRQ TUBB3 GALNT16 PLA2G7 RHBG MFSD8 IFI6 SAP25 MTTP FOXC1 SERPINA5 VPS54 SLCO5A1 SLAIN1 CD40 ETNK1 TCAF2 BMP8B SLC27A6 GPR146 MT1F SULT1A3 STAU2 USP2 DHRS1 ZBTB44 SEC31B CADPS2 EVL PPP4R4 SERPINF2 VWA5B2 SLC10A4 ARL5A B4GALNT3 ADGRB2 ALDH1L1 ADAM23 C3 CDKAL1 NPTXR DNASE1L2 GMNN SLC2A10 TIPE3 SLC22A17 HID1 FCRL5 EPHX1 NCALD MT1G NID1 CDK18 EPHX4 ALOX15B RASGRF1 BSND RUNDC3B URAD CYP4X1 SCN3A FPGT DNAJC5B GCGR GNAO1 DUOX1 CIDEC FABP7 CCDC149 DLGAP1 BBLN SEMA3F AOC1 HRH2 MAPK4 ABLIM2 GSTA2 HMGCS2 VASN CD38 NRTN CUBN TAC1 AMER3 NUP62CL COXFA4L3 CA12 TNFRSF19 TMEM132B CFAP221 GC CLU ABCC3 PHGR1 MYH14 ISX SMO DENND2C ATF7IP2 FNDC1 CAPN13 PCCA ZCCHC2 SLC38A4 ABCD1 NRG3 GCFC2 TOP2A SSTR1 MAMLD1 RCOR2 MST1 ANPEP NIPAL2 FRY MAOB IL1RAP TSHZ1 SAMD11 HERC6 TSHZ2 UBE2QL1 FUBP1 CD99L2 EPOR FBXO10 CHRNA5 VSTM5 MT1E SLC38A3 TRPV4 PRODH ANXA13 SLC13A5 SARDH RAB40B DGAT1 SCNN1D ZNF138 LY75-CD302 RTL4 TMEM45B CYP1A1 MAPRE2 GCKR HSPB7 SLC41A2 SLC10A1 MT1X CPT1A TTK HP AJAP1 EYA1 STUM PRSS12 SLC30A2 TVP23A FAT2 ACADSB GAREM2 LDAF1 ABHD3 LDLRAD1 VTCN1 ZNF117 RBP2 HELZ2 SEC23IP TCF21 NRIP3 ITIH2 COL28A1 OXER1 BKGD NRGN CHPT1 BHMT UNC5D BCL2L15 FZD6 PLEKHG6 EBF4 APOH SLC47A1 IGFBPL1 SLC28A2 TRPC5 GALNS GNMT MMP28 COL2A1 IFI44L GAS2L3 HCN4 BUB1 CXXC4 EBF3 ATP12A FGFR3 FBN1 OR51E2 PCK1 FXYD6 NCAM2 TMEM88 FADS6 CD248 SLC9A2 DDX60L ACSL1 NF1 PREX1 CPN2 FGL2 CEBPA SLC24A3 MEP1A RYR1 TMEM130 TSKU CDH4 ADAMTS16 ARHGEF40 ESYT3 GPD1L BCO1 CAPN5 NTN1 CACNG4 MCRIP1 CD302 DOCK3 IGSF11 IFIT3 SLC9D1 RCAN2 CCKBR GSTA3 SLC30A10 ANOS1 RIPPLY1 TRIM14 SUSD3 BST1 NHERF4 CDAN1 HPCAL4 DNM3 SUSD2 PPP2R2C SLCO2B1 CA2 DIO1 SLC25A12 CLRN1 CD47 HBG2 VCAM1 APOC3 HAMP PNRC1 RBM11 BAIAP3 KIF16B WRN COL6A1 TRIM73 DCXR ABCA5 CACNA1B HPR FMO1 SULT2A1 LRRK2 RND1 PTN NANOS1 SLC8A3 DDTL MNMIP1 NLRC4 PRR18 NPHP1 SCML4 RAPGEFL1 ELP4 HS6ST3 DQX1 KCNJ6 PRLR CACHD1 ENO2 AOX1 ZSWIM6 WSB1 TNNI1 BEND4 SERPINA10 GPD1 LYPLAL1 TTC14 INTS8 SEMA6C LHPP RBP7 LRIG1 SLC5A12 TENT5C TMEM117 ALPI PRRT2 IL1RAPL2 KLHL29 MSS51 UNC119 RILPL1 TMEM169 ITGA9 SESN3 REL STARD5 ATP8A1 PNPLA2 ALDOC TRMT61B ABCA13 TMEM215 CLDN4 ADHFE1 FAM171A2 ADGRG2 SLC5A5 BNIP5 TRIM6-TRIM34 AR SORCS3 FAM222A FAM171B CLYBL KCNK13 NEB CES4A CYBB ELFN1 ACOX2 FNDC5 CEP78 SLC17A1 SUSD4 CAMK2G KREMEN1 REEP6 AVPR1B ITIH5 KCNC3 GPR153 CASZ1 ABCB1 PRODH2 PCP4L1 ROBO2 STOX2 HLA-DMB IL11RA COL22A1 NEU4 MT1M KCNQ1 GCAT GPC5 FAM117B PPHLN1 MMP11 PAK3 TF GALNT12 PGBD5 COL11A2 PRKAR2B CIBAR1 IFIT1 GPLD1 KLHL13 HHLA2 AKR1D1 ANKS4B ST8SIA2 DDC CSPG5 CSRNP3 ADSS1 DUSP18 VAV3 DPP4 GJA3 DGKK TNRC6C ERV3-1 RAB43 RAPGEF4 KREMEN2 ADAM8 CA10 TRPV1 CKMT2 RELB PRRT1B PROX1 FAAH2 TUBA8 KCNS3 PLA2G4F APOA5 SULT1C2 DCLK3 HSPA4L EPHA6 OPN3 GSTA1 MERTK ENTPD5 KLHL15 SNAP91 CYRIA IRX2 APBA1 FAM149A PIF1 APOA4 RBM43 SLC16A9 ART5 CLDN18 FREM2 P2RY6 ADNP2 NAP1L3 ADCY5 PLG CYP19A1 NCAM1 PLA2G12A PTPRZ1 TST SLC51A SLC30A8 PKD1L3 ELOVL4 ANG RASD1 DHRS4L2 SMCO4 CYP46A1 GKAP1 ADAM22 STK33 HNF1A OCA2 IGSF1 OOSP4B FHDC1 PCDH1 TOX3 ATOH7 SLC39A5 KIF11 FGG DACT3 MFAP4 SYT7 CDKN1C SPTSSB TMSB15A DGAT2 TRH PGAM2 CLDN19 ESPN LPAR3 GP2 CHRNA3 GSTA5 TTYH2 CADPS ENAM TENM1 AHI1 VASH1 RHOB MS4A10 NUP210 ENPEP SDK1 TAFA5 LOXL1 CRYM ABCG1 MAFA TBCD SLC6A8 CTXND1 CHST8 FGB FIG4 LARGE1 SLITRK3 CDON CACNA2D2 SLC17A2 SLC2A13 ALDH8A1 OGA FABP1 PLPPR4 MEF2B RIMS4 DACH1 ELMOD1 PNLIPRP2 CA1 ACSL5 BMF CPNE4 TEF SERPIND1 ACSM2B OSBP2 TMEM63C ZNF487 FZD4 SMTNL2 KIF7 SLC16A10 PSMB8 MT1B INHBC F7 XAGE2 HHAT GPM6B NFASC ACVR1C SLC43A2 PRMT3 SLC35F1 FAM217B TRPV5 SLC22A8 GLYATL1B HSPA6 PI15 CRISPLD1 G6PC1 PEPD OAS2 SCN7A SCARF2 PECAM1 WDR72 SEMA6A PDK3 MLXIPL SLC2A4RG HMGN2 CAPN6 WNT6 WNT9A RYR2 BCL2L11 RIMKLA ARK2C ITPR2 LGR5 NPNT YPEL1 DOK6 ARFGEF3 ENTREP2 ERO1B ASS1 SNTA1 CTBS DDIT4L TNFSF10 CHRNA7 SMAD9 OAT WNT7B SNAP25 CDKN3 SAMTOR SMYD1 FAM110B ERICH5 C2CD2 TBCK PROZ SOWAHA SLC5A9 THEMIS2 MAP3K14 SLC25A18 SCUBE2 AMHR2 ACOX3 MYO7A ABCA4 XK TNFRSF9 SORL1 CBX7 DMRT2 MUSTN1 PHLPP2 HSFX1 EPHB1 RDH12 STOX1 CRYL1 HNF4G XKR4 FMO5 DPP6 OVOL1 MRO IGIP KIZ GDPD2 ETNK2 ADAM28 C3orf70 MAFB MCTP2 ABTB3 HDAC5 GRAMD1C ENPP2 ITIH4 ID4 KYAT3 GJA5 EPO ABCB6 PLA2R1 SFRP5 CLDN10 RBP5 LYN KRT15 NR1I3 BCHE CXCL16 TEX15 GPRC5C AGXT CYP27A1 GSDMB SNCB IL10RA TEKTIP1 GCLC GJD2 CFAP91 PRKCB RGN CASP9 GPAM POU4F1 MCOLN3 WIPI1 SLC6A6 SLCO1B3 LDB3 SPEF2 NPPB CNTN3 SLC6A3 DHFR SIDT1 GP5 ZDHHC11B FETUB TPBGL CTRC BRINP1 STAR CASQ2 PSME4 VSTM4 AKR1B15 NGEF BSN KCP CYP39A1 CPB2 DDX60 NAPEPLD DRD2 PBLD APOB RHOV TAFA4 APOC2 GABBR2 ASB5 BOC FA2H NIN DHRS2 KNG1 NOX5 SLN MBOAT4 MOGAT2 ZSWIM5 GPR78 ACE PROM1 MEIOC POPDC3 DUSP15 RNF150 QRICH2 JMY MYH4 MOXD1 GPR101 TKTL1 KIT FBXL7 CSMD1 DLK2 SYT2 GABRP SYT9 MT2A CPM SELPLG GLI4 GBA3 TMCC3 APOA1 TMEM107 SULT1C4 ABAT SPSB4 LDLRAD4 SPTLC3 SEPTIN3 TVP23C-CDRT4 FAM229A ROS1 SOAT2 SERPINA7 TRIM24 MOGAT3 SMPDL3A GLIS1 IHH ALDH6A1 CHST13 OGDHL APOL6 NBEA FAM20C GOLT1A CYP2U1 IGDCC3 KCNJ12 RGS1 MMP10 DPYS GPBAR1 RSPH3 ITIH1 SACK1D TMEM229B HTRA3 RASSF5 AFMID PARP12 TLE3 GXYLT2 MBTPS2 SLC26A3 TMEM200A NPTX2 CYP7A1 KLHL3 C6 NUCB2 DNMT3B FAM78A BMP8A FOXA3 CDH7 MMP1 EPHX2 HYKK HSF4 SERPINA6 ALOX15 CMPK2 FGA FTCD SHROOM1 FAM20A MSR1 KIRREL2 DCAF12L1 BTN3A3 SYN2 SCN3B AMIGO3 CDX2 ISG20 CTNND2 CLDN3 PLCL1 CYP4F3 ENPP1 GDF6 EXOC6 ZC3H10 MUC20 EPHA10 MBP LDLRAP1 DENND2A CATSPERG LGI2 TUBB4A TMEM179 SLC6A20 PPA2 ST3GAL3 CMC4 TNFRSF1B SLC22A7 DACT2 AMN EFR3B ENTPD3 H2BC15 BRINP2 NALF1 HAS3 OPRK1 TTR SYCE1L ZMYND15 SLC15A1 PLEKHH1 SALL3 GPR171 FLT3 P4HA2 QSOX1 KCND3 DIRAS1 SNAI3 MAP3K4 MYL5 KCND1 ARHGEF6 ANO4 PMF1-BGLAP TNN GJB1 ADGRD1 HACL1 XPNPEP2 PTPRN AJM1 GATA5 SPOCK3 ERBB3 ABTB1 RALGPS2 NRG2 TNFRSF11A CIDEB CLDN14 GPRIN3 PAG1
